Paper: PMC9283880
Source: Rummagene, which extracts columns of genes from supplementary tables. Genes are given as human symbols even where the study used another organism, and not in the table's order.

Column: main.nxml--GM12878
Caption: identified the most important features in multi-scale classification tasks. The results are shown in **Table 1**  Most important features obtained from MCFS algorithm, used further as input to LDA (Features in bold shows common between three cell lines)H3K4me1POLR2AH3F3APOLR2AphosphoS5H3K79me2H3K79me1RESTH3K4acBHLHE40H3K18acMAXMAZTCF12H3K9me2SIN3ARNA.Seq.minus.totalELK1
Genes (9): TCF12 MAX BHLHE40 SIN3A POLR2A ELK1 H3-3A MAZ REST
